Paper: PMC10116789
Gene lists read by software from the paper's tables and supplementary files (Rummagene). Names were converted to human gene symbols, whatever the organism studied; row order is not kept.

Column: 12916_2023_2857_MOESM1_ESM.docx-0-Gene
Caption: Samples were digested with DNase I (DNase I kit, #AMP-D**1**)  Additional file 1: Table S1. Primer sequences. Sequences of primers used during qRT-PCR. Figure S1. Artificial neural network inference of brown and inflammatory genes pre- and post-bariatric surgery. A network map showing the strength and direction of interactions between genes measured before and after bariatric surgery. Figure S2. UCP1 expression in lean and obese subcutaneous and omental adipose tissue. Gene expression of UCP1 in subcutaneous and omental adipose tissue from lean participants and participants with obesity. Figure S3. Inflammatory markers are increased with BMI. Bar graphs showing the expression of inflammatory genes across participants divided into lean, overweight and obese cohorts. Figure S4. Artificial neural network inference of brown and inflammatory genes in subcutaneous adipose tissue. A network map showing the strength and direction of interactions between genes in subcutaneous adipose tissue. Figure S5. Artificial neural network inference of brown and inflammatory genes in omental adipose tissue. A network map showing the strength and direction of interactions between genes in omental adipose tissue. Figure S6. AP2 gene expression during differentiation with LPS treatment. Gene expression of AP2 demonstrating that differentiation of adipocytes is not affected by cellular treatments. Figure S7. Effect of LPS on inflammation in primary human adipocytes. Expression of inflammatory genes in primary human adipocytes following LPS treatment
Genes (13): MFN2 CIDEA CCL2 POLG PLIN5 ELOVL3 OPA1 TFAM CS FABP4 NRF1 IL6 SLC27A2
